Paper: PMC13597457
Gene lists read by software from the paper's tables and supplementary files (Rummagene). Names were converted to human gene symbols, whatever the organism studied; row order is not kept.

Column: DataSheet1.pdf-14-CD74
Genes (18): GAPDH, TUBB3, CLDN1, TWIST1, PRKCA, MAP2, CDH1, PDGFA, CDH2, MIF, PDGFD, PDGFRA, PDGFRB, PDGFC, SOX2, SNAI1, NES, PDGFB

Column: DataSheet1.pdf-16-Gene
Genes (5): PDGFRB, MIF, CD44, PDGFB, PDGFC
